Paper: PMC9281540
Source: Rummagene, which extracts columns of genes from supplementary tables. Genes are given as human symbols even where the study used another organism, and not in the table's order.

Column: Table_1.xlsx-Table_S4_Caco-2_cells-Abbreviations
Caption: total of 3,991 proteins in Hepa1c1c7 cells and 3,929 proteins and Caco-2 cells, respectively (**Supplementary Tables S1**)  Click here for additional data file
Genes (79): GPX7, CAT, SULT2A1, TXN, IDH2, IDH3G, CYP20A1, ABCF1, GCLC, AKR1C2, COMT, TP53I3, PRDX4, HMOX2, UGT1A6, ABCC4, MGST3, ABCE1, GLRX5, SQSTM1, ABCB6, CBR4, AKR1C1, CYP2S1, TALDO1, PHGDH, PRDX1, SOD1, ALDH1B1, HMOX1, IDH3A, PRDX2, LANCL1, GGT7, EPHX1, UGDH, PRDX5, ABCD3, ABCB10, ME1, EPHX2, TXNRD2, GPX1, SQOR, GSTO1, GLRX3, ABCB7, GLS, ME2, TKT, IDH1, BLVRA, GSTA2, GSTK1, CRYZ, PRDX6, ABCC2, SOD2, IDH3B, ABCF3, CBR1, PTGR1, GSS, ALDH2, GSTP1, GGCT, PTGR2, MGST1, TXNRD1, GSR, AKR1C3, ABCF2, GPX8, SULT1C4, ABCB1, ALDH16A1, PGD, G6PD, SULT1A4
